Gene lists read by software from the paper's tables and supplementary files (Rummagene). Names were converted to human gene symbols, whatever the organism studied; row order is not kept.

Genes (7): C7, C5, C2, C9, C3, C4A, C6
Column: nanomaterials-10-02016.nxml--Unnamed_0
Caption: for the experimental dosages. Based on the associated cell count, nanoparticle dosages were classified (**Table 6**)  Classification of HA-CS Nanoparticle Dosage based on Associated Cell DensityC0C1C2C3C4C5C6C7C8C9

Paper: PMC7601987
